Source: Rummagene, which extracts columns of genes from supplementary tables. Genes are given as human symbols even where the study used another organism, and not in the table's order.

Genes (11): GFAP, TREM2, GAPDH, S100B, IL6, CCL3, CCL4, CCL2, NCF1, CD68, HPRT1
Column: cn5c00780.nxml-1-genes

Paper: PMC12828713
